Paper: PMC11896769
Gene lists read by software from the paper's tables and supplementary files (Rummagene). Names were converted to human gene symbols, whatever the organism studied; row order is not kept.

Column: BioProtoc-15-5-5231.nxml-Table_2-Gene
Genes (13): MT-ND2, MT-CO1, MT-ATP8, MT-CO2, MT-ND1, MT-ND3, MT-CYB, MT-ND4L, MT-ATP6, MT-ND5, MT-ND4, MT-ND6, MT-CO3
